Gene lists read by software from the paper's tables and supplementary files (Rummagene). Names were converted to human gene symbols, whatever the organism studied; row order is not kept.

Genes (6): GSTM2, GPX3, IL6, TNF, LEP, ACADM
Column: Table2.xlsx-mirnet_mir_gene-Unnamed_3

Genes (25): ACADVL, PRDX2, TNF, GPX3, GSTM2, ECH1, A2M, LEP, IL6, ACAT1, PRDX1, HADH, FGL1, TPM1, APCS, APOA1, INS, ELAVL1, ADIPOQ, GDF15, PRDX6, GSTM3, NPPA, NLRP3, MYL2
Column: Table1.xlsx-stitch_interactions_1-Unnamed_1

Paper: PMC12256442
